Gene lists read by software from the paper's tables and supplementary files (Rummagene). Names were converted to human gene symbols, whatever the organism studied; row order is not kept.

Genes (20): ETV4, KRT23, CYFIP2, NNMT, USP17L10, S100A9, MYCN, CGA, TXNIP, GPX2, ALDH3B1, MT1B, TAGLN, ETV5, ACADL, PLAAT4, SLC16A14, MAB21L1, DUSP6, GLI1
Column: mmc3.docx-0-Gene_Symbol
Caption: Supplementary data 3

Paper: PMC9936410
